Source: Rummagene, which extracts columns of genes from supplementary tables. Genes are given as human symbols even where the study used another organism, and not in the table's order.

Genes (12): HES4, PLEKHN1, SCNN1D, UBE2J2, AGRN, ISG15, B3GALT6, PERM1, TNFRSF18, TNFRSF4, C1orf159, SDF4
Column: 1471-2105-10-S1-S70.nxml--Gene_name
Caption: All the values of the sample can be imported to a text file (Table **1**)  Resulted txt-fileENSG00000187583ENSG00000187642ENSG00000188290ENSG00000187608ENSG00000188157ENSG00000131591ENSG00000186891ENSG00000186827ENSG00000078808ENSG00000176022ENSG00000160087ENSG00000162572

Paper: PMC2648774
